Paper: PMC11700216
Source: Rummagene, which extracts columns of genes from supplementary tables. Genes are given as human symbols even where the study used another organism, and not in the table's order.

Column: 42003_2024_7445_MOESM4_ESM.xlsx-Supplementary_Data_3-gene
Genes (2215): A2M AAMP ABCA10 ABCA8 ABCA9 ABCB1 ABCC9 ABCE1 ABCF1 ABCF2 ABHD17A ABLIM2 ABTB1 ACAA2 ACACB ACADM ACADS ACADSB ACAT1 ACHE ACO2 ACOT8 ACOX1 ACSS2 ACTA1 ACTB ACTN2 ACTR6 ACVR1 ACY1 ACYP1 ACYP2 ADGRA3 ADGRF5 ADRM1 ADSL ADSS1 AFF4 AGBL1 AGL AGPAT2 AGT AGTPBP1 AHCY AHCYL1 AHDC1 AIFM1 AIMP1 AIMP2 AIP AK6 AKAP1 AKAP11 AKAP6 AKAP7 AKR1A1 AKR1B1 AKR1C2 AKT1S1 AKT2 AKT3 ALAD ALAS1 ALDH1A1 ALDH1L1 ALDH2 ALDH3A2 ALDH5A1 ALDH9A1 ALDOA ALKBH3 ALKBH7 ALPK3 AMFR AMOT AMOTL1 AMPD1 AMZ2 ANAPC11 ANAPC13 ANGPT1 ANK2 ANK3 ANKH ANKLE2 ANKRD10 ANKRD17 ANKRD2 ANKRD23 ANKRD28 ANKRD37 ANKRD39 ANKRD40 ANO5 ANOS1 ANP32E ANTKMT ANXA11 ANXA2 ANXA5 AP1S2 AP2S1 AP3D1 AP5M1 APEH APH1A APIP APOD APP AQP1 AQP4 AR ARAP1 ARF4 ARF6 ARHGAP29 ARHGAP35 ARHGAP5 ARHGAP6 ARHGEF10L ARHGEF7 ARID1A ARL1 ARL14EP ARL2BP ARL5A ARL6IP1 ARL6IP5 ARLN ARMC1 ARMC6 ARPC1A ARPC5L ART3 ASB1 ASB10 ASB15 ASB2 ASB8 ASH1L ATE1 ATF4 ATF7IP ATG16L1 ATG4D ATOSA ATOX1 ATP1B1 ATP2A2 ATP2B1 ATP2B2 ATP2B4 ATP5F1A ATP5F1B ATP5F1E ATP5MC1 ATP5MC2 ATP5MC3 ATP5MF ATP5MG ATP5MJ ATP5MK ATP5PB ATP5PD ATP5PF ATP5PO ATP6AP1 ATP6V0B ATP6V0C ATP6V0D1 ATP6V1D ATP6V1E1 ATP6V1G1 ATP9A ATPAF1 ATPAF2 ATRAID ATXN10 ATXN7L3B AUTS2 AZIN1 B2M B3GNT5 B4GALT2 BACC1 BACH1 BAG1 BAP1 BAZ1B BBS9 BBX BCCIP BCKDHA BCKDK BCL2 BCL2L12 BCL7B BCOR BECN1 BEST1 BHLHE41 BICC1 BLOC1S1 BLOC1S2 BLVRA BLVRB BMI1 BMS1 BNC2 BNIP2 BOD1 BOLA3 BPGM BPNT2 BRCC3 BRD2 BRD3 BRD4 BRD7 BRK1 BROX BRWD1 BST2 BTBD1 BTBD2 BTBD6 BTBD7 BTF3 BTF3L4 BTG1 BZW2 C10orf143 C11orf58 C11orf68 C11orf71 C15orf61 C1QBP C1orf122 C1orf174 C1orf21 C22orf39 C3orf18 C4orf54 C5orf24 C6orf120 C9orf78 CA2 CA3 CACNA1S CACYBP CADM2 CALCRL CALM1 CALM3 CALML6 CALR CAMK2B CAMK2D CAMK2G CAMLG CAMSAP2 CAP2 CAPN2 CAPZB CARNS1 CASTOR2 CASZ1 CAT CAV3 CAVIN1 CAVIN2 CBR1 CCAR2 CCDC126 CCDC127 CCDC167 CCDC28B CCDC47 CCDC50 CCDC6 CCDC69 CCDC82 CCNDBP1 CCNG1 CCNI CCNQ CCT2 CCT5 CCT7 CCT8 CD2BP2 CD36 CD55 CD74 CD99 CDC123 CDC26 CDC27 CDC37 CDC37L1 CDC42BPA CDC42EP3 CDC5L CDH15 CDIN1 CDK2AP1 CDK5RAP2 CDKN1B CDV3 CEBPG CELSR2 CENATAC CENPB CENPP CENPV CEP350 CEP63 CEP68 CEP85 CEP85L CFD CFDP1 CGRRF1 CHCHD1 CHCHD10 CHCHD3 CHCHD5 CHCHD7 CHD2 CHD7 CHM CHMP1B CHMP2A CHMP2B CHMP5 CHP1 CHSY3 CHURC1 CIAO2A CIAO2B CIAPIN1 CIB2 CISD1 CITED2 CKAP5 CKLF CKMT2 CLASP2 CLCC1 CLDND1 CLINT1 CLNS1A CLOCK CLPP CLPX CLTC CLTCL1 CMAS CNBP CNIH1 CNNM3 CNPY2 CNTFR COA3 COA4 COA5 COA6 COA8 COBLL1 COL15A1 COL1A1 COL1A2 COL28A1 COL3A1 COL4A1 COL6A1 COL6A2 COL6A3 COLGALT2 COMMD5 COMMD6 COMMD7 COMT COMTD1 COPA COPE COPRS COPS2 COPS3 COPS4 COPS6 COPS8 COPZ1 COPZ2 COQ10A COQ4 COQ8A COQ9 COX11 COX14 COX17 COX4I1 COX5A COX6A2 COX6C COX7A2 COX7B COX7C COX8A COXFA4 CPSF1 CPSF2 CPSF6 CPT1B CPT2 CPTP CRADD CRAT CRBN CREBBP CREG1 CRIM1 CRIPT CRKL CRLS1 CS CSDE1 CSGALNACT2 CSMD1 CSNK1E CSTB CTBP1 CTBP2 CTNNAL1 CTR9 CTSB CTSF CUEDC1 CUL5 CUTC CXCL12 CYB5A CYCS CYP27A1 CYP51A1 CYRIB CZIB DAAM2 DARS1 DAXX DAZAP1 DBNDD2 DBNL DBT DCAF12 DCAF5 DCAF8 DCN DCPH1 DCPS DCTD DCTN3 DCTN4 DCTPP1 DCUN1D5 DDA1 DDB1 DDI2 DDIT4 DDX23 DDX24 DDX3X DDX46 DDX49 DDX56 DDX6 DECR1 DECR2 DEGS1 DENR DEPTOR DERL1 DESI1 DEXI DGAT1 DGCR6L DGKD DGKZ DGLUCY DHFR DHRS3 DHRS7B DHRS7C DHX15 DHX30 DHX36 DIAPH1 DICER1 DIDO1 DIP2C DIS3L DKC1 DLAT DLC1 DLD DLGAP4 DLST DMAC1 DMAC2 DMD DMTN DNAJA1 DNAJA2 DNAJA4 DNAJB1 DNAJB12 DNAJB2 DNAJC13 DNAJC15 DNAJC19 DNAJC2 DNAJC24 DNAJC4 DNMT3A DNTTIP2 DOCK10 DOCK3 DOCK4 DOCK9 DOK5 DOP1B DPF3 DPH3 DPM1 DPYSL3 DR1 DRG1 DROSHA DSCAM DST DTNA DUSP1 DUSP22 DUSP23 DUSP3 DUT DYM DYNC1H1 DYNC1I2 DYSF EBF1 EBNA1BP2 ECH1 ECHS1 ECI1 ECI2 EEF1B2 EEF1D EEF2K EEPD1 EFCAB14 EFR3A EGFLAM EGFR EGLN2 EID1 EIF1 EIF1AX EIF1AY EIF1B EIF2B5 EIF2D EIF2S2 EIF2S3 EIF3A EIF3B EIF3D EIF3F EIF3H EIF3I EIF3J EIF3K EIF3L EIF4A1 EIF4A2 EIF4B EIF4E2 EIF4E3 EIF4EBP2 EIF4G1 EIF4G2 EIF4G3 EIF5 ELAC2 ELK4 ELL2 ELMO1 ELOB ELP5 EMC2 EMC3 EMC4 EMC6 EMD EMG1 EML1 ENDOD1 ENDOG ENPP4 ENSA EP400 EPHX1 EPM2A EPN2 EPS15 EPS15L1 ERAL1 ERBIN ERCC3 ERH ERI3 ESD ESRRA ESRRG ESYT1 ETFA ETFDH EXOC3 EXOC5 EXOC6 EXOSC10 EXT2 EXTL1 FABP3 FABP7 FAH FAM162A FAM184B FAM193B FAM20B FAM241A FAM50B FAM76A FAM78A FAN1 FASTKD5 FAU FBLN2 FBN1 FBRSL1 FBXL15 FBXL17 FBXL3 FBXO3 FBXO30 FBXO32 FBXO34 FBXW4 FBXW5 FDPS FDX1 FDX2 FECH FEM1A FEM1C FGFR1OP2 FGGY FH FHIT FHL1 FHOD3 FIBP FILIP1 FILIP1L FIS1 FITM1 FKBP1A FKBP3 FKBP4 FLAD1 FLOT1 FLRT2 FLT1 FMC1 FN1 FNDC3B FNDC5 FOXJ3 FOXK1 FOXN2 FOXN3 FOXO1 FOXO4 FPGS FREM2 FRMD3 FRY FSD2 FTCDNL1 FTSJ3 FUNDC2 FYCO1 FYTTD1 GAB1 GABARAP GABARAPL2 GABPA GADD45G GADL1 GALNT1 GALNT11 GALNT2 GAS6 GATM GBA2 GCDH GDNF GEMIN7 GFER GFM1 GFOD1 GGCT GGPS1 GHITM GHR GID4 GIGYF2 GLG1 GLRX GLRX5 GLUL GMPR GNA12 GNAL GNAS GNB2 GNG10 GNG5 GNL1 GNL2 GNPAT GOLGA2 GOLGB1 GOLIM4 GOSR2 GOT1 GPAT4 GPATCH2L GPC1 GPC4 GPD1L GPKOW GPN3 GPNMB GPS1 GPX4 GRAMD4 GRB2 GREM2 GRHPR GRPEL1 GRSF1 GSE1 GSK3A GSN GSPT1 GSTA4 GSTM4 GSTP1 GSTZ1 GTF2A2 GTF2B GTF2H5 GTF2I GTF3A GTF3C4 GTPBP8 GUCD1 GYG1 GYPC GYS1 H1-0 H1-10 H1-4 H2AC6 H2AJ H2AZ2 H2BC21 H3-3A H6PD HADH HADHA HADHB HARS2 HAT1 HAX1 HBP1 HCFC1R1 HDAC5 HDGFL2 HEATR3 HEBP2 HERPUD1 HEXIM1 HHATL HIBADH HIGD1A HIGD2A HINT1 HINT3 HIRIP3 HIVEP2 HJV HK1 HLA-DRB1 HLA-E HMBS HMCN2 HMGB2 HMGCL HMGN2 HNRNPA0 HNRNPA2B1 HNRNPA3 HNRNPD HNRNPDL HNRNPF HNRNPH2 HNRNPK HOXA7 HOXC10 HOXC9 HRAS HSBP1 HSF1 HSP90AA1 HSP90AB1 HSPA1A HSPA4 HSPA8 HSPA9 HSPB1 HSPB6 HSPE1 HSPG2 HTATSF1 IARS1 ICMT IDE IDH3B IDI1 IDI2 IER3IP1 IER5 IFI27 IFIT1 IFITM3 IFNAR1 IFNGR2 IFTAP IGBP1 IGF2 IGFN1 IL13RA1 IL17D IL1RAPL1 IL6ST ILF2 ILRUN IMMT IMP3 IMP4 IMPDH2 INO80D INPP5A INPPL1 IPO5 IPO7 IRF2 IRF2BP2 IRGQ IRX3 ISCA2 ISOC2 ITGA7 ITGAE ITGB1BP2 ITPA IVD JAG2 JAK1 JAK2 JDP2 JPH2 JPT1 JUND KALRN KARS1 KAT14 KATNAL1 KAZN KBTBD12 KBTBD2 KCNA7 KCND3 KCNJ11 KCNJ12 KCNMA1 KCNN2 KCTD9 KDELR2 KDM6A KEAP1 KGD4 KHDRBS1 KHDRBS3 KIAA0232 KIAA1191 KIF1B KIF5B KIFBP KLF13 KLHDC2 KLHL18 KLHL24 KLHL29 KLHL34 KLHL40 KLHL41 KMT2D KMT2E KPNA4 KPNA6 LACTB LACTB2 LAMA2 LAMTOR1 LAMTOR2 LAMTOR3 LAMTOR5 LANCL2 LAP3 LAPTM4A LARGE1 LCOR LDB2 LDHA LDHB LDLRAD4 LGALS3 LGALSL LGR4 LGR5 LIFR LIMCH1 LIN7B LMNB2 LMO2 LMO4 LMO7 LMOD1 LMOD3 LONP1 LONP2 LONRF2 LPGAT1 LPP LRP5 LRP6 LRRC20 LRRC28 LRRC3B LRRC47 LRRFIP1 LRRFIP2 LRRTM3 LRRTM4 LSM1 LSM10 LSM12 LSM14B LSM2 LSM3 LSM4 LSM5 LSM6 LSM7 LSMEM1 LSMEM2 LTAP1 LTBP4 LTN1 LUC7L2 LYPLA1 LYRM2 LYRM7 LYSET MACF1 MACROD1 MACROD2 MACROH2A1 MAF MAFA MAGED2 MAGEF1 MALSU1 MAOB MAP1LC3B MAP2K1 MAP2K4 MAP3K4 MAPKAPK2 MAPKAPK3 MAPRE1 MAPRE2 MAPT MARCKS MAST2 MAT2A MAT2B MAU2 MB MBD4 MBNL1 MBP MCFD2 MCL1 MCMBP MCRIP2 MCUR1 MDH1 MDH2 MDM2 MDN1 ME1 MED11 MED16 MED24 MED29 MEF2D MEGF9 MESD MESP1 MET METRN METTL17 METTL25 METTL26 METTL5 METTL9 MFAP1 MFF MFN2 MGAT4B MGLL MGMT MGST3 MIB1 MIB2 MICOS10 MICOS13 MIDN MIEN1 MIF MITF MLF2 MLX MLXIP MMAB MMADHC MMGT1 MMUT MOAP1 MPC1 MPHOSPH10 MPI MPRIP MPST MRFAP1 MRLN MRM2 MRM3 MRPL10 MRPL11 MRPL14 MRPL15 MRPL16 MRPL17 MRPL18 MRPL27 MRPL32 MRPL33 MRPL34 MRPL35 MRPL36 MRPL37 MRPL38 MRPL41 MRPL43 MRPL44 MRPL45 MRPL46 MRPL47 MRPL50 MRPL51 MRPL52 MRPL54 MRPL57 MRPL9 MRPS10 MRPS11 MRPS14 MRPS17 MRPS2 MRPS22 MRPS24 MRPS27 MRPS28 MRPS30 MRPS33 MRPS34 MRPS7 MRPS9 MSANTD4 MSL3 MSN MSRB3 MT-ATP6 MT-ATP8 MT-CO1 MT-CYB MT-ND1 MT-ND3 MT-ND4 MTCH2 MTDH MTERF3 MTFR1L MTHFD1 MTHFD2 MTIF2 MTLN MTMR2 MTMR9 MTPAP MTSS2 MTURN MTUS1 MTX2 MVB12A MXD4 MXRA7 MYADML2 MYBPC1 MYG1 MYH1 MYH11 MYH14 MYH2 MYH7 MYH7B MYH9 MYL1 MYL12A MYL2 MYLK4 MYNN MYO18A MYO1C MYOM3 MYORG MZT2A MZT2B NAA10 NAA15 NAA20 NAA38 NAA50 NABP2 NACC2 NAMPT NANOS1 NAP1L1 NAV3 NBAS NBR1 NCAM1 NCAPH2 NCBP2AS2 NCOA4 NCOR1 NCOR2 NDFIP2 NDRG1 NDUFA1 NDUFA11 NDUFA12 NDUFA2 NDUFA5 NDUFA6 NDUFA7 NDUFA8 NDUFA9 NDUFAB1 NDUFAF1 NDUFAF3 NDUFAF4 NDUFAF8 NDUFB10 NDUFB11 NDUFB2 NDUFB3 NDUFB4 NDUFB6 NDUFB7 NDUFB8 NDUFB9 NDUFC1 NDUFC2 NDUFS2 NDUFS3 NDUFS4 NDUFS5 NDUFS6 NDUFV1 NDUFV3 NEB NEDD4L NEGR1 NEIL2 NELFB NELFE NEMF NENF NEO1 NET1 NFATC1 NFATC2 NFIA NFIB NFIC NFYC NGLY1 NGRN NHLRC2 NIBAN1 NIFK NIPSNAP2 NKAIN3 NKIRAS1 NKIRAS2 NLN NMD3 NME1 NME2 NME6 NMRK1 NOP10 NOP56 NOP9 NOS1 NOTCH3 NPEPL1 NPEPPS NPLOC4 NPM1 NR1D2 NR2F6 NRBP1 NRIP1 NSA2 NSD2 NSD3 NSMCE1 NSRP1 NT5C1A NTMT1 NUCB1 NUDCD2 NUDCD3 NUDT14 NUDT2 NUDT22 NUDT3 NUDT4 NUDT8 NUP85 NUP98 NXN OAZ1 OBSL1 OLFM1 OPLAH OPTN ORAI1 OSBPL6 OSER1 OSGEP OSGIN2 OST4 OSTC OTUB1 OTUD1 OXA1L OXNAD1 OXSR1 P2RX6 PABPC4 PACS2 PACSIN2 PAFAH1B1 PAIP1 PAIP2 PAIP2B PAK1 PALLD PALM2AKAP2 PAM PAM16 PARK7 PARP1 PCBD1 PCBP1 PCBP2 PCBP4 PCDH9 PCGF1 PCMT1 PCNP PCYT1A PDCL3 PDE3A PDE4D PDE8A PDGFRA PDHA1 PDHB PDHX PDK2 PDLIM1 PDLIM2 PDLIM7 PDS5A PDZD2 PDZRN3 PEBP1 PEBP4 PECAM1 PELO PER1 PERM1 PET100 PEX1 PEX19 PEX5 PFDN5 PFKFB1 PFKFB2 PFKFB3 PFKM PGK1 PGM1 PGM5 PGPEP1L PGRMC2 PHAX PHB1 PHB2 PHF10 PHF20L1 PHIP PHPT1 PHYH PIGP PIGS PIGT PIK3CA PIK3CB PIK3R1 PINK1 PITHD1 PITRM1 PKD1 PKIA PLA2G4C PLAA PLAAT3 PLCB1 PLCB4 PLCG2 PLCL2 PLEKHM2 PLEKHO1 PLIN4 PLN PLP2 PLPP7 PLRG1 PLXDC2 PMEPA1 PMPCA PNKD PNPLA4 PNPLA8 PNRC1 POLD4 POLDIP2 POLE POLL POLR1H POLR2A POLR2C POLR2I POLR2L POLR3E POLR3H POLRMT POMGNT2 POMP POP7 POPDC3 PPCS PPFIA1 PPID PPIF PPIG PPM1A PPM1G PPP1CA PPP1CB PPP1CC PPP1R12A PPP1R12B PPP1R14B PPP1R16A PPP1R2 PPP1R3C PPP1R7 PPP2CA PPP2R2A PPP2R3A PPP2R3B PPP2R5C PPP2R5E PPP3CA PPP3R1 PPP4R3B PPP5C PPTC7 PRADC1 PRDM2 PRDX1 PRDX3 PRDX6 PREB PRELID3B PREP PRKAB2 PRKAR1A PRKCQ PRMT1 PRNP PROB1 PRPF31 PRPF4 PRPS1 PRR16 PRRX1 PRUNE1 PRXL2A PSIP1 PSMA1 PSMA2 PSMA3 PSMA4 PSMA6 PSMA7 PSMB1 PSMB3 PSMB4 PSMB5 PSMB6 PSMC5 PSMC6 PSMD1 PSMD12 PSMD2 PSMD4 PSMD7 PSME1 PSME3 PSME4 PSMG4 PTCD2 PTGDS PTGES2 PTP4A2 PTP4A3 PTPA PTPMT1 PTPN14 PTPN3 PTPRB PTRHD1 PTS PUF60 PURA PVALB PXN PYCR2 PYGM PYROXD1 PYURF QDPR QTRT1 RAB11A RAB18 RAB1A RAB1B RAB3GAP1 RAB40B RAB5IF RAB7A RAB9A RABAC1 RABGGTB RACK1 RAD21 RAD9A RALGAPB RAN RANBP1 RANBP6 RAPGEF1 RAPGEF2 RARB RASAL2 RASGEF1B RASSF3 RBIS RBM17 RBM18 RBM20 RBM8A RBX1 RC3H1 RCAN2 RCBTB1 RCC1L RCHY1 RCOR3 RCSD1 RDH13 RDX RELA REPIN1 RER1 REXO4 RFK RGMA RGMB RGN RGP1 RGS10 RGS12 RHOB RHOBTB1 RHOU RIC1 RIDA RILP RILPL1 RIOK3 RIOX2 RITA1 RLIM RMP64 RNASEH2C RNF10 RNF11 RNF126 RNF128 RNF139 RNF14 RNF141 RNF144B RNF168 RNF187 RNF214 RNF31 RNF6 RNF7 ROBO1 ROCK2 ROMO1 RORA RP9 RPA1 RPA3 RPAIN RPAP1 RPL10 RPL12 RPL13A RPL15 RPL17 RPL18 RPL18A RPL19 RPL23 RPL23A RPL24 RPL26 RPL26L1 RPL27 RPL27A RPL28 RPL30 RPL31 RPL32 RPL35 RPL35A RPL36 RPL36A RPL36AL RPL37 RPL37A RPL38 RPL39 RPL3L RPL41 RPL5 RPL7 RPL7A RPL9 RPLP0 RPLP1 RPLP2 RPN2 RPP21 RPRD1B RPS10 RPS11 RPS12 RPS13 RPS14 RPS15 RPS15A RPS16 RPS17 RPS18 RPS19 RPS19BP1 RPS2 RPS20 RPS21 RPS23 RPS24 RPS25 RPS26 RPS27 RPS27A RPS28 RPS29 RPS3 RPS3A RPS4X RPS4Y1 RPS5 RPS6 RPS7 RPS8 RPS9 RPSA RPUSD4 RRAGA RRAGD RRM2B RSL1D1 RSL24D1 RSU1 RTCB RTF2 RTN4 RTRAF RUNX1 RUVBL2 RWDD2B RWDD4 RXYLT1 RYR3 S100A10 S100A6 SACS SAE1 SAMD4A SAR1B SARAF SAT2 SATB1 SCAF8 SCAMP3 SCARB2 SCCPDH SCN4A SCN7A SCNM1 SCRIB SCRN3 SCT SCX SCYL3 SDF2 SDHA SDHC SDHD SDR39U1 SEC11A SEC14L1 SEC23A SEC31A SEC61B SEC61G SELENBP1 SELENOH SELENOK SELENOP SELENOT SEMA6D SEPHS2 SEPTIN9 SERBP1 SERF2 SERGEF SERINC1 SERPINB6 SETD7 SF1 SF3B5 SF3B6 SFPQ SGCB SGCG SGMS1 SH2B2 SH3BGR SH3PXD2A SH3RF3 SHISA2 SHMT1 SHMT2 SIRT3 SKI SLC12A2 SLC1A4 SLC24A3 SLC25A11 SLC25A20 SLC25A3 SLC25A30 SLC25A4 SLC25A46 SLC25A6 SLC26A3 SLC26A6 SLC29A2 SLC2A4 SLC2A5 SLC30A9 SLC35A4 SLC35F1 SLC37A4 SLC38A1 SLC39A13 SLC40A1 SLC41A3 SLC44A2 SLC48A1 SLC6A8 SLC7A2 SLC8A3 SLFN5 SLIT3 SLMAP SMAD4 SMAP1 SMARCA1 SMARCB1 SMARCC2 SMARCE1 SMC3 SMCO1 SMDT1 SMIM10L1 SMIM19 SMIM20 SMIM26 SMIM30 SMIM41 SMOC2 SMPD1 SMS SMYD2 SNAP47 SNAPIN SNRPA SNRPA1 SNRPD2 SNRPE SNRPF SNRPG SNTB1 SNU13 SNX3 SNX5 SNX9 SOD2 SON SORBS1 SORCS2 SORT1 SOS2 SOX13 SOX5 SPAG16 SPATS2L SPCS3 SPEG SPG7 SPOP SPPL2A SPR SPSB3 SPTB SPTBN1 SPTY2D1 SQSTM1 SRF SRI SRL SRM SRP9 SRPRA SRRD SRRM2 SRSF1 SRSF10 SRSF4 SRSF5 SRSF9 SSBP4 SSH2 SSPN SSR2 SSR3 SSR4 SSRP1 ST13 ST3GAL1 STAG2 STAMBP STARD13 STARD7 STAT3 STAT5B STAU2 STBD1 STEAP3 STIM1 STIP1 STK11 STK17A STOM STOML2 STRAP STRIT1 STRN STUB1 STX4 STX7 STX8 SUB1 SUCLG1 SUDS3 SUGT1 SUMO1 SUMO3 SUN1 SUN2 SUPT4H1 SURF1 SURF4 SYAP1 SYF2 SYMPK SYNE1 SYNE2 SYNGR2 SYNM SYNPO SYNPO2L SYPL1 SYPL2 TACC2 TAF13 TAF15 TAF9 TALDO1 TARDBP TARS1 TARS2 TASOR2 TBC1D10B TBC1D17 TBC1D4 TBCB TBL3 TCEA1 TCEA2 TCEAL1 TCERG1 TCF4 TCP1 TEAD1 TEAD4 TERF2 TERF2IP TEX261 TFDP1 TFIP11 TGFBR1 THAP11 THAP12 THAP3 THAP7 THRAP3 THUMPD1 THUMPD3 TIMCC TIMM10 TIMM17A TIMM21 TIMM44 TIMM8B TIMMDC1 TIMP3 TIPRL TLN2 TMED10 TMED5 TMED7 TMEM106B TMEM106C TMEM109 TMEM126A TMEM143 TMEM147 TMEM14C TMEM160 TMEM184C TMEM185A TMEM201 TMEM203 TMEM219 TMEM222 TMEM233 TMEM237 TMEM256 TMEM258 TMEM38B TMEM59 TMEM65 TMEM69 TMEM70 TMEM8B TMEM94 TMEM9B TMLHE TMOD1 TMOD3 TMSB4X TMT1A TMTC1 TNIK TNKS2 TNNI2 TNS2 TNXB TOB2 TOM1 TOM1L2 TOMM22 TOMM40 TOMM5 TOMM7 TOR1AIP1 TOR1AIP2 TP53BP1 TP53BP2 TPD52L2 TPM1 TPM3 TPMT TPP2 TPRA1 TPRG1 TPRKB TPT1 TRA2B TRAK1 TRAP1 TRAPPC1 TRAPPC2B TRAPPC5 TRAPPC8 TRIAP1 TRIB1 TRIM28 TRIM41 TRIM63 TRIM69 TRIM72 TRIP10 TRIP11 TRIR TRMT112 TRMT1L TRMT2A TRPC4AP TRPT1 TRUB2 TSC22D1 TSC22D3 TSC22D4 TSG101 TSN TSPAN3 TSPO TSPYL1 TSR1 TSSC4 TST TSTD1 TSTD2 TTC3 TTC33 TTC7B TTL TTLL3 TTN TTYH2 TUBA1B TUBA4A TUBB TUBB4B TUFM TULP4 TXN TXNDC17 TXNRD2 TZMP1 UAP1 UBA52 UBAC1 UBALD2 UBAP2L UBB UBC UBE2D4 UBE2G1 UBE2H UBE2I UBE2Q1 UBE2Q2 UBE3A UBE3C UBL4A UBL5 UBQLN1 UCP3 UFC1 UFD1 ULK1 UNC13C UNC79 UQCC2 UQCC4 UQCC6 UQCR10 UQCR11 UQCRC1 UQCRC2 UQCRFS1 UQCRH UQCRQ USF2 USP28 USP34 USP38 USP46 USP48 USP5 USP53 USP6 USP8 USP9X UXS1 UXT VAMP3 VAMP4 VAMP5 VAPB VBP1 VCL VCPIP1 VDAC1 VDAC2 VDAC3 VMA21 VOPP1 VPS13A VPS13C VPS13D VPS28 VPS37C VPS4A VPS51 VTA1 VWA8 VWF WAC WARS1 WASHC5 WBP11 WBP1L WBP4 WDR18 WDR33 WDR41 WDR45 WDR46 WDR89 WIPI1 WIPI2 WNK2 WSB2 WTAP WWOX XAB2 XBP1 XIRP2 XPNPEP3 XPO4 XRN1 XTBD1 YAP1 YBX3 YIF1A YIPF3 YIPF7 YKT6 YME1L1 YPEL2 YPEL5 YTHDC1 YTHDF1 YTHDF2 YTHDF3 YWHAH ZBED1 ZBED11 ZBTB18 ZBTB25 ZBTB41 ZBTB43 ZBTB7C ZCCHC24 ZCCHC7 ZCCHC9 ZCRB1 ZDHHC2 ZDHHC4 ZDHHC5 ZEB1 ZER1 ZFAND6 ZFHX3 ZFPM1 ZFTRAF1 ZHX3 ZMAT2 ZMIZ2 ZMYM2 ZMYND11 ZNF106 ZNF181 ZNF32 ZNF331 ZNF385D ZNF423 ZNF460 ZNF511 ZNF516 ZNF655 ZNF703 ZNF706 ZNF710 ZNF768 ZNF770 ZNF784 ZNF844 ZNHIT3 ZNRF1 ZRANB1 ZYG11B
